Gene lists read by software from the paper's tables and supplementary files (Rummagene). Names were converted to human gene symbols, whatever the organism studied; row order is not kept.

Genes (298): AADAT, ABCC2, ABCC5, ADAMDEC1, ADGRL1, ADGRL3, AGR2, AK7, AKR1C1, AKR1C2, AKR1C3, AKR7A3, ALDH3A1, ALDOC, ARG2, ARHGEF16, ARHGEF26, ARHGEF6, AS3MT, ATP13A5, AXDND1, B4GALNT1, B4GALNT4, BCHE, BEX2, BMP7, BRSK2, C17orf100, C1GALT1C1L, C1QTNF12, C2orf72, C3, CA12, CA9, CABYR, CALB1, CASKIN1, CCDC187, CCDC87, CCL7, CCR1, CD163, CD33, CD84, CD9, CDH24, CDK5R2, CDKL2, CEL, CFAP20DC, CHGA, CHRNB4, CLDN1, CLDN16, CLDN3, CLDN6, CLEC2L, CNGB3, CNIH2, CNNM1, COL4A6, CR1, CRNN, CSPG5, CTSS, CYBB, CYP2W1, CYP4F11, DAPL1, DDC, DHCR7, DLL3, DLX6, DMRT1, DMRTA2, DNAH11, DNAH2, DUSP9, EDN2, EGFR, EMILIN3, EMX1, ENO2, ENPP2, ENTPD8, EPCAM, ERN2, ERVMER34-1, ESPNL, ETNK2, FCN1, FGF11, FGF12, FGF19, FOXE1, FOXH1, FOXP2, FPR3, FSTL4, FYB1, GABRA3, GABRR1, GAN, GGT7, GJB7, GLI2, GPR141, GPR156, GPR34, GPX2, GRHL3, GRIK2, GRIN1, GRK7, GSTM3, HAS3, HCK, HKDC1, HMGCS1, HNF4A, HOXA13, HOXA7, HOXB13, HOXC8, HPDL, HRG, HSD11B2, ICAM5, IGF2BP3, IGSF11, IL1A, IQGAP2, ISM2, ITGB7, JAKMIP3, KCNG3, KCNMB3, KCNS1, KIAA0319, KISS1R, KLF5, KREMEN2, KRT19, KRT7, KRTCAP3, LCP1, LGI3, LILRA6, LRRC9, MAOA, MAP3K21, MAP7D2, MAPK10, MAST1, ME1, MIPOL1, MLF1, MMP12, MPPED1, MRAP2, MRC1, MSI1, MSR1, MYRF, NAIP, NALF2, NAP1L2, NDRG1, NGB, NKX1-2, NKX2-2, NKX6-1, NLRP3, NMNAT3, NPC1L1, NPR3, NR5A1, NRG4, NUDT11, NXPH4, NYAP1, ODC1, OGDHL, ONECUT1, OR11H7, OSBP2, OTX1, P3H2, PADI2, PADI3, PANX2, PCSK9, PCYT1B, PDIA2, PGAP4, PIK3AP1, PIK3CG, PIR, PKDREJ, PLA2R1, PLAC1, PLAG1, PLCL2, PLEK, PLEKHG4, PLXNB3, PNCK, PNLDC1, PNPLA3, PODXL2, PON3, POU6F2, PPP1R1C, PPP4R4, PRB3, PRDM13, PTGS2, PTPRC, PTPRH, PTPRN, PTPRO, PYCR1, RAC3, RASL11B, RBM11, RCOR2, RIPPLY3, RND2, RNF183, SAMD15, SCML2, SEC14L4, SEZ6L2, SHANK2, SHOC1, SIGLEC7, SIGLEC9, SLAMF9, SLC10A4, SLC10A6, SLC13A5, SLC15A2, SLC29A2, SLC29A4, SLC2A1, SLC35G1, SLC52A3, SLC5A12, SLC6A15, SLC6A8, SLC7A11, SLC7A8, SLCO1A2, SLCO4A1, SLFNL1, SMIM22, SNAPC1, SOHLH1, SOX2, SOX21, SP9, SPDYC, ST6GAL1, STEAP1B, SUCNR1, SYNGR4, SYT1, SYT7, TFEC, TFR2, TLR4, TLX2, TMEM151B, TNFRSF10D, TPPP, UCP2, UGT1A1, UGT1A10, UGT1A6, UGT1A8, ULBP1, UPK1B, USH1C, VANGL2, VAX2, VCAM1, VEGFA, VSIG4, WDR72, WNK2, WNT2B, XIRP1, YBX2, ZDHHC11, ZDHHC11B, ZIC5, ZNF280A, ZYG11A
Column: 12903_2022_2358_MOESM2_ESM.xlsx-venn2_Set_1_and_Set_2_and_Set_3-Table_S2_The_overlap_genes_of_the_DEGs_screened_by_levels_of_glycolysis_and_ImmuneScore
Caption: expression data of OSCC patients to screen the differentially expressed genes (DEGs). There were **2**  Additional file 2. Table S2. The overlap genes of the DEGs screened by levels of glycolysis and Immune Score

Genes (60): ABCB6, ADORA2B, AGL, AGRN, AK3, AK4, AKR1A1, ALDH7A1, ALDH9A1, ALDOA, ALDOB, ALG1, ANG, ANGPTL4, ANKZF1, ARPP19, ARTN, AURKA, B3GALT6, B3GAT1, B3GAT3, B3GNT3, B4GALT1, B4GALT2, B4GALT4, B4GALT7, BIK, BPNT1, CACNA1H, CAPN5, CASP6, CD44, CDK1, CENPA, CHPF, CHPF2, CHST1, CHST12, CHST2, CHST4, CHST6, CITED2, CLDN3, CLDN9, CLN6, COG2, COL5A1, COPB2, CTH, CXCR4, CYB5A, DCN, DDIT4, DEPDC1, DLD, DPYSL4, DSC2, ECD, EFNA3, EGFR
Column: 12903_2022_2358_MOESM1_ESM.xlsx-Sheet1-Unnamed_1
Caption: expression profiles utilizing the 296 glycolysis-related genes downloaded from the GSEA database (Additional file **1**)  Additional file 1. Table S1. The glycolysis-related genes from GSEA database

Genes (59): EGLN3, ELF3, ENO1, ENO2, ERO1A, EXT1, EXT2, FAM162A, FBP2, FKBP4, FUT8, G6PD, GAL3ST1, GALE, GALK1, GALK2, GAPDHS, GCLC, GFPT1, GFUS, GLCE, GLRX, GMPPA, GMPPB, GNE, GNPDA1, GOT1, GOT2, GPC1, GPC3, GPC4, GPR87, GUSB, GYS1, GYS2, HAX1, HDLBP, HK2, HMMR, HOMER1, HS2ST1, HS6ST2, HSPA5, IDH1, IDUA, IER3, IGFBP3, IL13RA1, IRS2, ISG20, KDELR3, KIF20A, KIF2A, LCT, LDHA, LDHC, LHPP, LHX9, MDH1
Column: 12903_2022_2358_MOESM1_ESM.xlsx-Sheet1-Unnamed_3
Caption: expression profiles utilizing the 296 glycolysis-related genes downloaded from the GSEA database (Additional file **1**)  Additional file 1. Table S1. The glycolysis-related genes from GSEA database

Genes (59): MDH2, ME1, ME2, MED24, MERTK, MET, MIF, MIOX, MPI, MXI1, NANP, NASP, NDST3, NDUFV3, NOL3, NSDHL, NT5E, P4HA1, P4HA2, PAM, PAXIP1, PC, PDK3, PFKFB1, PFKP, PGAM1, PGAM2, PGK1, PGLS, PGM2, PHKA2, PKM, PKP2, PLOD1, PLOD2, PMM2, POLR3K, PPFIA4, PPIA, PPP2CB, PRPS1, PSMC4, PYGB, PYGL, QSOX1, RARS1, RBCK1, RPE, RRAGD, SAP30, SDC1, SDC2, SDC3, SDHC, SLC16A3, SLC25A10, SLC25A13, SLC35A3, SLC37A4
Column: 12903_2022_2358_MOESM1_ESM.xlsx-Sheet1-Unnamed_5
Caption: expression profiles utilizing the 296 glycolysis-related genes downloaded from the GSEA database (Additional file **1**)  Additional file 1. Table S1. The glycolysis-related genes from GSEA database

Genes (59): AAAS, ADPGK, ALDOC, BPGM, ENO3, GAPDH, GCK, GCKR, GNPDA2, GPI, HK1, HK3, NDC1, NUP107, NUP133, NUP153, NUP155, NUP160, NUP188, NUP205, NUP210, NUP214, NUP35, NUP37, NUP42, NUP43, NUP50, NUP54, NUP58, NUP62, NUP85, NUP88, NUP93, NUP98, PFKFB2, PFKFB3, PFKFB4, SOD1, SOX9, SPAG4, SRD5A3, STC1, STC2, STMN1, TALDO1, TFF3, TGFA, TGFBI, TKTL1, TPBG, TPI1, TPST1, TXN, UGP2, VCAN, VEGFA, VLDLR, XYLT2, ZNF292
Column: 12903_2022_2358_MOESM1_ESM.xlsx-Sheet1-Unnamed_7
Caption: expression profiles utilizing the 296 glycolysis-related genes downloaded from the GSEA database (Additional file **1**)  Additional file 1. Table S1. The glycolysis-related genes from GSEA database

Genes (59): ACSS1, ACSS2, ADH1A, ADH1B, ADH1C, ADH4, ADH5, ADH6, ADH7, ALDH1A3, ALDH1B1, ALDH2, ALDH3A1, ALDH3A2, ALDH3B1, ALDH3B2, DLAT, EMB, FBP1, G6PC1, G6PC2, GALM, IFNG, LDHAL6A, LDHAL6B, LDHB, PCK1, PCK2, PDHA1, PDHA2, PDHB, PFKL, PFKM, PGAM4, PGK2, PGM1, PGM2L1, PGP, PKLR, POM121, POM121C, PPP2CA, PPP2R1A, PPP2R1B, PPP2R5D, PRKACA, PRKACB, PRKACG, RAE1, RANBP2, SEC13, SEH1L, SLC16A1, SLC16A7, SLC16A8, SLC5A12, SLC5A8, TIGAR, TPR
Column: 12903_2022_2358_MOESM1_ESM.xlsx-Sheet1-Unnamed_9
Caption: expression profiles utilizing the 296 glycolysis-related genes downloaded from the GSEA database (Additional file **1**)  Additional file 1. Table S1. The glycolysis-related genes from GSEA database

Paper: PMC9351085
